Paper: PMC5702203
Gene lists read by software from the paper's tables and supplementary files (Rummagene). Names were converted to human gene symbols, whatever the organism studied; row order is not kept.

Column: 13002_2017_Article_192.nxml--Unnamed_1; 13002_2017_Article_192.nxml--Cluster
Caption: addition to food and medicinal uses, miscellaneous uses accounted for 32.42% ± 1.87 (Table **5**)  Descriptive statistics of agrobiodiversity within the seven clusters of home gardensC1C2C3C4C5C6C7GlobalProb.
Genes (6): C5 C7 C4A C6 C2 C3
